Paper: PMC8556950
Source: Rummagene, which extracts columns of genes from supplementary tables. Genes are given as human symbols even where the study used another organism, and not in the table's order.

Column: 13287_2021_2619_MOESM2_ESM.docx-0-Gene_name
Caption: spectral (1850) was randomly divided into two parts, 75% to establish the training set, **2**  Additional file 2: Table S1. Primers for qPCR. Table S2. Machine learning model (A) KNN, (B) LDA, (C) PLS, (D) Linear-SVM, (E) RBF-SVM, (F) Random forest to identify cells. Overall accuracy at 62.6%, 67.5%, 63.6%, 83.8%, 81.4%, 65.6%. Table S3. Machine learning by stacked (KNN, LDA, PLS, SVM-Linear, SVM-RBF, RF) model to identify cells from center (A) and peripheral (B) Overall accuracy at 83.4%, 82.33%
Genes (7): UGT2B7, UGT1A1, CYP3A4, NR1H4, SOX9, CYP2B6, GAPDH
